Source: Rummagene, which extracts columns of genes from supplementary tables. Genes are given as human symbols even where the study used another organism, and not in the table's order.

Genes (9): ALKBH5 FTO HNRNPA2B1 IGF2BP1 IGF2BP2 METTL3 VIRMA YTHDF2 YTHDF3
Column: 12943_2020_Article_1233.nxml--m
Caption: NcRNAs have the capabilities to affect m6A levels involved in multiple biological processes (Table **2**)  NcRNAs modulate m6A regulators in cancersMETTL3FTOYTHDF2eIF3aIGF2BP2KIAA1429ALKBH5YTHDF3IGF2BP1HNRNPA2B1

Paper: PMC7412851
